Paper: PMC6193727
Gene lists read by software from the paper's tables and supplementary files (Rummagene). Names were converted to human gene symbols, whatever the organism studied; row order is not kept.

Column: pone.0206014.s001.xlsx-Diff_Abun_St_Ttest-Gene_Names
Caption: LFQ proteomic data.List of differentially abundant proteins and Label Free Quantification (LFQ) values, raw and processed, for all proteins identified in mass spectrometry experiments. Differentially abundant protein list contains the results of statistical tests (with multiple testing correction) comparing abundance between WT and K171E 9KR IKKβ sample groups. Processing of LFQ data includes data imputation, width adjustment normalization, and log2 transformation.(XLSX)  Click here for additional data file
Genes (263): ABCE1, ABHD10, ACOT13, ACTL6A, ADRM1, AGO2, ALDH3A2, AMOTL1, ANAPC7, ANKLE2, ANKRD13A, ANXA6, AP3D1, AP3M1, ARGLU1, ARIH1, ARL8B, ARMC6, ASCC3, ASNS, ATP2B1, ATP5MG, ATXN10, AURKB, BAG6, BAZ1A, BLVRA, BOLA2, BRAP, BRAT1, BUB1, CAPN2, CBX6, CCDC50, CDC34, CDC37, CDC6, CDC73, CDK1, CDK4, CENPF, CHORDC1, CKAP2, CLCC1, CNBP, COPE, COPS5, CPSF2, CTNND1, CTSD, CYP51A1, DCAF13, DCTN4, DDT, DDX20, DDX46, DHFR, DHX33, DLAT, DNAJB1, DTL, DUSP11, DYNC2H1, EEF1D, EIF2AK2, EIF4G2, ELP1, EMC7, EMG1, EPHX1, ERP29, ETFB, EXOSC9, FANCI, FBXO11, FCF1, FNDC3A, FYTTD1, G3BP2, GIGYF2, GPS1, GRN, GRSF1, GTF2F2, GTF3C1, GTSE1, HARS1, HBS1L, HDAC6, HDLBP, HECTD1, HMGB1, HSPA14, HUWE1, IKBKB, IKBKG, ILK, INTS7, ITCH, KCMF1, KCTD3, KIF14, KIF22, KIF5B, KPNA3, LETM1, LMAN1, LTV1, LUC7L3, MAGOHB, MAP3K1, MARCKSL1, MCCC2, MCM10, MKRN2, MRPL2, MYCBP2, NDUFA13, NDUFAF3, NEDD8, NFKB2, NFX1, NGLY1, NIPSNAP1, NOAZFP, NOB1, NOMO3, NOP10, NOP14, NOP53, NOSIP, NSA2, NSUN5, NT5DC2, NTPCR, NUP160, NUP37, OBI1, OGDH, PABPN1, PCM1, PDHA1, PELO, PGRMC1, PIGT, PIK3C2A, PIP5K1A, PKN2, PLAA, PLCB3, PLS3, PNMA1, POLD1, POLDIP3, POLE, POLR2G, POLR3A, POP7, PPAN, PPIF, PPM1G, PRKACA, PSMA4, PSMA5, PSMB3, PSMC1, PSMD4, PSPC1, PWP1, QTRT2, RAB21, RAB24, RAB2A, RAD18, RAE1, RALA, RBM15, RBM4, RCC1, RDH11, RETSAT, RFC3, RFWD3, RLIM, RNF2, RNPS1, RPP30, RRM1, RRP7A, RRP9, RSRC1, SAMHD1, SEC24C, SF1, SF3B6, SH3GLB1, SLC12A2, SLC1A5, SLC39A14, SLC3A2, SMG8, SNRPC, SPART, SQLE, SRP9, SRSF2, SSR4, ST13, STAT1, STIP1, SUCLA2, SUGT1, TAB2, TDP2, TELO2, TLN1, TMCO1, TMEM33, TOM1, TOP3B, TPR, TRIM27, TRIM4, TRIP12, TRMT10C, TSC2, TTF2, TTK, UBA6, UBE2A, UBE2D3, UBE2E1, UBE2G2, UBE2I, UBE2K, UBE2L3, UBE2N, UBE2O, UBE2S, UBE2T, UBE2Z, UBE3A, UBR4, UBR5, UBXN1, UBXN6, UCK2, UIMC1, USP13, USP22, USP25, USP5, VRK1, WDR46, WDR82, WWP2, XRCC1, XRN2, ZBTB33, ZMPSTE24, ZNF451, ZNF598, ZNHIT6

Column: pone.0206014.s001.xlsx-LFQ_log2Trans_WidthAdj_Imputed-Gene_Names
Genes (948): AAAS, AASDHPPT, ABCB10, ABCD3, ABCE1, ABCF2, ABHD10, ABRAXAS2, ACACA, ACAT2, ACBD3, ACO1, ACO2, ACOT1, ACOT13, ACOT7, ACP1, ACTL6A, ACTR1A, ACTR8, ADH5, ADISSP, ADNP, ADRM1, ADSL, ADSS2, AGK, AGL, AGO2, AGPS, AHCTF1, AHSA1, AIMP1, AIMP2, AK2, AKR1B1, ALDH1B1, ALDH2, ALDH3A2, ALDH9A1, ALG1, ALG5, AMOTL1, ANAPC1, ANAPC10, ANAPC7, ANKLE2, ANKRD13A, ANXA6, AP1B1, AP1M1, AP2A1, AP2M1, AP3B1, AP3D1, AP3M1, AP3S1, APEX1, APMAP, APPL1, ARFGAP2, ARGLU1, ARHGEF2, ARIH1, ARL1, ARL14EP, ARL2, ARL8B, ARMC6, ARPC1A, ARPC1B, ARPC2, ARPC3, ARPC4, ASCC3, ASNS, ATP1B3, ATP2B1, ATP5MF, ATP5MG, ATP5MK, ATP5PD, ATP6V0D1, ATP6V1A, ATP6V1B2, ATXN10, ATXN2, AUP1, AURKAIP1, AURKB, BAG6, BAZ1A, BAZ1B, BCAP31, BDH2, BIRC6, BLVRA, BMS1, BOLA2, BPNT1, BRAP, BRAT1, BRIX1, BSG, BTF3, BUB1, BUD23, C1orf35, CA2, CAMK2D, CAP1, CAPN1, CAPN2, CARM1, CBS, CBX2, CBX6, CCAR1, CCDC138, CCDC47, CCDC50, CCZ1, CDC123, CDC20, CDC34, CDC37, CDC6, CDC73, CDK1, CDK2, CDK4, CDK5, CDK5RAP2, CDKAL1, CENPF, CEP78, CFAP20, CHAF1B, CHD4, CHEK1, CHORDC1, CIAO1, CISD2, CKAP2, CKMT1A, CLCC1, CLINT1, CLPB, CLUH, CMAS, CMTR1, CNBP, CNP, COL11A2, COLGALT1, COPE, COPS3, COPS5, COPS6, COPZ1, CORO1A, CORO1B, COTL1, CPNE1, CPOX, CPSF1, CPSF2, CPSF3, CPSF4, CPSF6, CPSF7, CRYZ, CTBP2, CTNND1, CTSD, CUL1, CUL2, CUL3, CYC1, CYP51A1, DAZAP1, DCAF13, DCAF7, DCAKD, DCP1A, DCPH1, DCTN1, DCTN4, DCTN5, DCXR, DDI2, DDT, DDX20, DDX23, DDX24, DDX46, DDX47, DHCR24, DHCR7, DHFR, DHX16, DHX33, DHX36, DHX37, DIMT1, DIS3, DLAT, DLD, DLST, DNAJA3, DNAJB1, DNAJB6, DNAJC11, DNAJC2, DNM1L, DNM2, DNTTIP2, DOCK7, DPM1, DPYSL5, DRG1, DRG2, DSTN, DTL, DUSP11, DYNC1I2, DYNC2H1, DYNLL1, ECH1, ECHS1, EDC3, EEF1B2, EEF1D, EIF1AX, EIF2A, EIF2AK2, EIF2B3, EIF3G, EIF4E, EIF4G2, EIF5A, ELAC2, ELOB, ELOC, ELP1, ELP2, ELP3, EMC1, EMC7, EMC8, EMG1, EPB41, EPHX1, EPS15L1, ERAL1, ERP29, ESD, ESPL1, ESYT1, ETF1, ETFB, EXOC2, EXOSC1, EXOSC3, EXOSC4, EXOSC7, EXOSC9, FAF1, FAF2, FAHD2A, FAIM, FANCI, FAR1, FBXO11, FBXO3, FBXW11, FCF1, FDPS, FEN1, FERMT2, FH, FLII, FN3KRP, FNDC3A, FRG1, FTSJ3, FYTTD1, G3BP2, G6PD, GALNT2, GATD3, GEMIN5, GET3, GFM1, GFPT1, GGA2, GGCT, GIGYF2, GJA1, GLA, GLRX3, GLUL, GLYR1, GMPPA, GMPPB, GMPR2, GNL2, GOPC, GPS1, GRHPR, GRN, GRSF1, GRWD1, GSK3A, GSPT1, GSTM3, GTF2F2, GTF2H2C, GTF3C1, GTF3C3, GTF3C5, GTPBP1, GTSE1, GYS1, HACD3, HACL2, HADH, HARS1, HAX1, HBS1L, HCFC1, HDAC6, HDHD5, HDLBP, HECTD1, HELLS, HINT1, HINT2, HK2, HMBS, HMGB1, HOOK1, HSD17B11, HSDL1, HSDL2, HSPA14, HSPE1, HTRA2, HUWE1, HYOU1, IBA57, IDE, IDH1, IDI1, IKBKB, IKBKG, ILK, ILKAP, IMP4, IMPDH1, INTS7, IPO4, IPO7, IQGAP3, IST1, ITCH, KBTBD6, KCMF1, KCTD10, KCTD3, KDM1A, KEAP1, KHDRBS1, KIF11, KIF14, KIF20B, KIF22, KIF2A, KIF2C, KIF5B, KIFBP, KLHL11, KPNA3, KPNA6, L2HGDH, LAP3, LARP4, LARP4B, LCLAT1, LETM1, LLPH, LMAN1, LMAN2, LONP1, LRRC10B, LRRC40, LRRC47, LRRC59, LSM12, LSS, LTA4H, LTV1, LUC7L, LUC7L2, LUC7L3, LYPLAL1, MAD2L1, MAEA, MAGED4, MAGOHB, MAP2K1, MAP2K2, MAP3K1, MAP4K4, MAPRE2, MARCKSL1, MAT2A, MAT2B, MCCC2, MCM10, MCMBP, MCTS1, MDC1, MDN1, ME2, MED17, MELK, MEPCE, METAP1, METTL13, MGST3, MIB1, MKRN1, MKRN2, MLF2, MOGS, MORC3, MPP1, MRI1, MRPL16, MRPL2, MTA1, MTA2, MTAP, MTCH2, MTPAP, MTPN, MTR, MYCBP2, NAA10, NAA15, NAA50, NACA, NADK2, NAE1, NAMPT, NANS, NAP1L4, NASP, NCAPD3, NCAPG, NCAPG2, NCAPH, NDC1, NDUFA10, NDUFA13, NDUFA9, NDUFAF3, NDUFB10, NDUFB4, NDUFS2, NDUFS7, NDUFV1, NEDD8, NEIL3, NEMF, NET1, NEURL4, NF2, NFKB2, NFX1, NFXL1, NGLY1, NHLRC2, NIFK, NIP7, NIPSNAP1, NLE1, NMD3, NOAZFP, NOB1, NOC4L, NOL10, NOL12, NOL6, NOL9, NOLC1, NOMO3, NOP10, NOP14, NOP53, NOSIP, NPLOC4, NPM3, NRAS, NSA2, NSDHL, NSFL1C, NSUN5, NT5DC1, NT5DC2, NTPCR, NUBP2, NUDC, NUDT21, NUP160, NUP214, NUP37, NUP43, NUP50, NUP85, NUP88, NUTF2, OBI1, OBSL1, OCRL, OGA, OGDH, OGFOD1, OSBP, OTUB1, P4HA1, PABPN1, PAF1, PAFAH1B1, PAFAH1B3, PAK1IP1, PAK2, PCM1, PCNT, PDE12, PDHA1, PDHB, PDLIM1, PDLIM7, PELO, PFKM, PFN2, PGM1, PGM3, PGRMC1, PHF5A, PHF6, PHF8, PHIP, PIAS1, PIBF1, PIGT, PIK3C2A, PIP5K1A, PITPNB, PITRM1, PJA1, PJA2, PKN2, PKP2, PLAA, PLCB3, PLCG1, PLK1, PLOD1, PLS3, PMPCA, PMPCB, PNMA1, POFUT1, POGZ, POLA2, POLD1, POLDIP2, POLDIP3, POLE, POLR1A, POLR1B, POLR1C, POLR1E, POLR2A, POLR2C, POLR2E, POLR2G, POLR2H, POLR3A, POLR3B, POM121, POP1, POP7, POR, PPA1, PPAN, PPAT, PPIF, PPIH, PPIL2, PPM1G, PPP2CA, PPP4C, PPP6C, PRDX5, PREB, PRIM1, PRKAA1, PRKACA, PRKAR1A, PRKAR2A, PRKCD, PRMT3, PRPF3, PRPF38A, PRPF4, PSMA1, PSMA3, PSMA4, PSMA5, PSMB2, PSMB3, PSMB4, PSMB6, PSMC1, PSMC5, PSMD4, PSMD6, PSMD7, PSMF1, PSMG1, PSPC1, PTGES3, PTPRF, PTRH2, PWP1, PYCR1, PYCR2, PYCR3, PYGL, QTRT2, RAB10, RAB14, RAB18, RAB21, RAB24, RAB2A, RAB35, RAB5B, RAB6A, RAB7A, RAB8A, RAB9A, RABGEF1, RAC1, RAD18, RAD21, RAD23B, RAD54L2, RADX, RAE1, RALA, RAP1A, RAP2C, RAVER1, RBM12B, RBM15, RBM22, RBM34, RBM4, RCC1, RCL1, RDH10, RDH11, RECQL, RELA, RETSAT, RFC3, RFC5, RFK, RFWD3, RHEB, RHOA, RHOG, RHOT2, RIOX2, RLIM, RNF126, RNF185, RNF2, RNF216, RNF31, RNF40, RNF5, RNH1, RNMT, RNPEP, RNPS1, RO60, RPA2, RPF1, RPF2, RPP30, RRM1, RRM2, RRP12, RRP7A, RRP9, RRS1, RSRC1, SACM1L, SAMHD1, SAMM50, SAR1A, SARAF, SART3, SBDS, SCAMP3, SCO2, SDCBP, SEC13, SEC16A, SEC22B, SEC23A, SEC24C, SEC61A1, SEH1L, SENP3, SETDB1, SF1, SF3A2, SF3B6, SH3GLB1, SHMT1, SIMC1, SKIC8, SLC12A2, SLC16A1, SLC1A5, SLC27A4, SLC39A14, SLC3A2, SLX9, SMARCA4, SMARCB1, SMARCD2, SMC2, SMCHD1, SMG8, SMPD4, SNRNP40, SNRPC, SNRPD3, SNRPG, SNX12, SNX17, SNX27, SNX3, SNX6, SPART, SPC24, SPRTN, SPTLC1, SQLE, SQSTM1, SRC, SRM, SRP14, SRP9, SRPK1, SRPRA, SRPRB, SRSF2, SSR4, ST13, STAT1, STEEP1, STIP1, STOM, STT3A, STUB1, STXBP3, SUCLA2, SUCLG1, SUGP2, SUGT1, SUMO1, SUMO3, SUPT5H, SUPV3L1, SURF4, SUZ12, TAB2, TARDBP, TBC1D15, TBCB, TBCE, TBL2, TCAF1, TDP2, TELO2, TENT2, TFIP11, THOC2, THOC3, THOC6, THOP1, TIAL1, TIGAR, TIMM44, TIPRL, TLE1, TLN1, TM9SF3, TMCO1, TMED10, TMED7, TMEM165, TMEM33, TMUB1, TOE1, TOLLIP, TOM1, TOP3B, TOPORS, TPP2, TPR, TPT1, TRAFD1, TRIM27, TRIM32, TRIM4, TRIP12, TRIP13, TRMT1, TRMT10C, TRMT112, TRMT61A, TRPC4AP, TSC2, TSEN34, TSFM, TSR1, TTC38, TTF2, TTK, TTLL12, TUBG1, TWF1, TXN, TXNDC17, TXNDC5, TXNL1, TYMS, U2AF1, UAP1, UBA3, UBA6, UBE2A, UBE2C, UBE2D3, UBE2E1, UBE2G2, UBE2I, UBE2K, UBE2L3, UBE2M, UBE2N, UBE2O, UBE2S, UBE2T, UBE2V1, UBE2V2, UBE2Z, UBE3A, UBQLN1, UBR4, UBR5, UBXN1, UBXN6, UCHL5, UCK2, UFD1, UFM1, UGP2, UHRF1, UIMC1, UMPS, UQCR10, UQCRC1, UQCRFS1, USP10, USP13, USP14, USP15, USP22, USP24, USP25, USP39, USP5, USP7, UTP11, UTP15, UTP25, UTP4, UTP6, VAPA, VAT1, VCL, VPS26A, VPS29, VPS33A, VPS45, VRK1, WARS1, WDR43, WDR46, WDR6, WDR74, WDR75, WDR77, WDR82, WRNIP1, WWP2, XIAP, XRCC1, XRN2, YES1, YKT6, YTHDC1, YTHDF1, ZBTB33, ZC3H11A, ZC3HAV1, ZMPSTE24, ZNF195, ZNF280C, ZNF451, ZNF512, ZNF598, ZNF638, ZNF689, ZNHIT6, ZNRF2, ZUP1
